Gene lists read by software from the paper's tables and supplementary files (Rummagene). Names were converted to human gene symbols, whatever the organism studied; row order is not kept.

Genes (5): F5, F3, F7, F2, ATP5PF
Column: plants-12-02242.pdf-0-Unnamed_0

Paper: PMC10302244
